Paper: PMC11710941
Gene lists read by software from the paper's tables and supplementary files (Rummagene). Names were converted to human gene symbols, whatever the organism studied; row order is not kept.

Column: JCMM-29-e70344.nxml-TABLE_1-m6A_regulators
Genes (7): METTL3, WTAP, FTO, YTHDF2, METTL14, ALKBH5, YTHDF1
